Paper: PMC5861420
Gene lists read by software from the paper's tables and supplementary files (Rummagene). Names were converted to human gene symbols, whatever the organism studied; row order is not kept.

Column: gkx1251.nxml--Factor
Caption: BATFBCL11AELK1 (Figure 4:1)ELK1 (Figure 4:2)FOSFOXA1GATA1GATA2IRF1 (Figure 5)IRF1 (Figure 4)IRF3MAXMEF2CMYCNFYANR2F2RELARESTRFX5SIX5SP1SP2 (Figure 4:1)SP2 (Figure 4:2,3,4)STAT5ATAL1TEAD4ZNF143
Genes (21): BATF BCL11A FOS FOXA1 GATA1 GATA2 IRF3 MAX MEF2C MYC NFYA NR2F2 RELA REST RFX5 SIX5 SP1 STAT5A TAL1 TEAD4 ZNF143
